Paper: PMC5800083
Gene lists read by software from the paper's tables and supplementary files (Rummagene). Names were converted to human gene symbols, whatever the organism studied; row order is not kept.

Column: 13287_2017_Article_757.nxml--Unnamed_0
Caption: for Cellular Therapy (ISCT) to define human multipotent mesenchymal stromal/stem cells [48] expressing CD44, CD7**3**  Immunophenotypic characterization of mesenchymal stromal cellsCD44CD73CD105CD90HLA-ABCCD34CD45α-SMASM22αCD49aCD146CD166CD106Stro-1vWFCD14CD19CD56HLA-DRCD40CD80CD83CD86CD275CD16CD31CD49dCD13CD29
Genes (20): ALCAM, ANPEP, CD14, CD19, CD34, CD40, CD44, CD80, CD83, CD86, ICOSLG, ITGA1, ITGB1, MCAM, NCAM1, NT5E, PECAM1, PTPRC, THY1, VCAM1
